Paper: PMC12831301
Source: Rummagene, which extracts columns of genes from supplementary tables. Genes are given as human symbols even where the study used another organism, and not in the table's order.

Column: 12912_2025_Article_4243.nxml-Table_2-Factor
Genes (22): F12, F11, F5, PLEKHM1, ATP5PF, MAB21L3, F2, F9, F10, UBA7, F7, C3, ENPP3, F8, C2, SEMA4D, NDUFA2, CENPX, ACKR2, TSPAN7, TWF1, F3

Column: 12912_2025_Article_4243.nxml-Table_4-Unnamed_0
Genes (10): F5, F9, F2, F7, F12, F11, ATP5PF, F10, F8, F3
